Source: Rummagene, which extracts columns of genes from supplementary tables. Genes are given as human symbols even where the study used another organism, and not in the table's order.

Genes (6): AQP5 CDH1 CDH2 GAPDH SFTPC SNAI1
Column: 12931_2019_Article_1158.nxml--Gene_symbol
Caption: (Bio-Rad) by qPCR (ABI7500, Applied Biosystems). The gene-specific primers used are listed in Table **1**  Real-time PCR templates and primers used for gene manipulationSNAILAQP5FIBRONECTINα-SMACDH1CDH2SP-CGAPDH

Paper: PMC6704532
